Gene lists read by software from the paper's tables and supplementary files (Rummagene). Names were converted to human gene symbols, whatever the organism studied; row order is not kept.

Genes (14): ASPN, CTSK, EDNRB, LOX, LOXL1, LOXL2, LOXL4, NOS3, PTGES, RUNX2, SEMA3A, SEMA7A, TENM4, UCHL1
Column: fendo-15-1480274.nxml-Table_2-Gene

Genes (7): ACP5, CTSK, LOX, LOXL1, POGK, SEMA7A, TENM4
Column: fendo-15-1480274.nxml-Table_3-Gene

Genes (5): ACP5, LOXL1, POGK, SEMA7A, TENM4
Column: Table2.csv--Unnamed_9

Genes (76): A2M, ABCA8, ACP5, ADCY3, AFAP1L1, APOD, ATP6V1A, ATP6V1B2, ATP6V1C1, ATP6V1F, BNC2, C2, C7, CAMK2G, CD109, CKB, CTSK, DDX3X, DGKI, EGFLAM, EVL, FOSL2, FZD1, GGT5, GLB1, GMPPB, HEPH, HEXB, IBSP, IGFBP6, IL7, ITGB8, JDP2, KDM5C, KIAA0040, LIPC, LOX, LRRC17, MAGED1, MEF2A, MEGF6, MEOX2, METRNL, MICALL2, MLPH, MYLK, NCS1, NFATC1, NMB, NPC2, OSCAR, PDLIM1, PHEX, POGK, PPP1R3B, PRKAG2, PTPRK, PTPRQ, RRS1, SHISAL1, SHOX2, SHTN1, SLC44A2, SOX9, SUSD2, SYT11, TENM4, TFCP2, THBS1, TIPARP, TMEM109, TNS1, TSKU, TUBB6, WASL, XPR1
Column: Table3.csv--Unnamed_9

Genes (58): A2M, ABCA8, AFAP1L1, APOD, ATP6V1A, ATP6V1B2, ATP6V1C1, ATP6V1F, BNC2, CAMK2G, CD109, CKB, CTSK, DDX3X, DGKI, EGFLAM, EVL, FOSL2, FZD1, GGT5, HEPH, HEXB, IGFBP6, ITGB8, JDP2, KDM5C, LOX, LRRC17, MAGED1, MEF2A, MEGF6, MEOX2, METRNL, MICALL2, MYLK, NCS1, NFATC1, NMB, NPC2, OSCAR, PDLIM1, PRKAG2, PTPRQ, RRS1, SHISAL1, SHOX2, SOX9, SUSD2, SYT11, TENM4, TFCP2, THBS1, TIPARP, TNS1, TSKU, TUBB6, WASL, XPR1
Column: Table7.csv--Unnamed_9

Genes (32): CTSK, FTO, GDF5, IARS2, IDUA, ILF3, LTBP1, LTBP3, MGP, MTMR2, MYO6, NOG, NOS3, PFKM, PRKAR1A, PTCH1, RPGRIP1L, RUNX2, SERPINF1, SF3B4, SH3PXD2B, SMARCA4, TACC3, TEAD1, TGFB1, TNC, TRIOBP, TSEN15, TSKU, USP8, VGLL4, WWP2
Column: Table8.csv--Unnamed_3

Genes (10): A2M, CAMK2G, FANCL, FZD1, HEXB, KDM5C, NFATC1, PRKAG2, THBS1, TUBB6
Column: Table9.docx-0-gene

Genes (14): A2M, APOD, CAMK2G, CTSK, FZD1, HEXB, IGFBP6, ITGB8, KDM5C, MYLK, NFATC1, PRKAG2, THBS1, TUBB6
Column: Table9.docx-1-gene

Genes (792): A2M, ABCA1, ABCC9, ABI1, ACLY, ACSS2, ACTB, ACVR2A, ACYP2, ADAM10, ADCK1, ADCYAP1R1, ADD1, ADM, ADORA2B, AHRR, AIFM1, AK4, AKR1A1, AKR1C1, AKR1C2, AKR7A2, AKT1S1, ALAD, ALCAM, ALDH2, ALDH3A1, ALDH3A2, ALDH5A1, ALOX5AP, ALPL, ANO1, ANPEP, ANXA11, APC, APEH, APEX1, APOD, APP, AREG, ARHGAP12, ARHGEF28, ARID5B, ARNT, ARRB2, ARSA, ASL, ASPH, ASS1, ATG4B, ATG5, ATP1B3, ATP2B1, ATP7A, ATR, ATRX, AXIN1, BAD, BAX, BAZ2B, BDKRB2, BHLHE40, BIRC2, BIRC6, BLM, BLMH, BLVRA, BRCA2, BRD2, BRIP1, BST1, C1S, CA12, CA5B, CACNB1, CALCRL, CALM1, CALR, CALU, CAMK2B, CAMK2G, CAMK4, CAMKK2, CAMLG, CAPN1, CAPN2, CASP4, CASP7, CASP8, CAT, CBR1, CBX1, CCHCR1, CCNA2, CCND1, CCND3, CD248, CD44, CD47, CD55, CD58, CD59, CD63, CD83, CD9, CDC25B, CDC42BPA, CDC5L, CDH11, CDH13, CDK20, CDK9, CDKN1A, CDKN1B, CDKN2A, CDKN2D, CERKL, CES1, CFH, CHEK1, CHI3L1, CIC, CLCC1, CLCN3, CLEC16A, CLK1, CLU, CMPK1, COL18A1, COL1A1, COL3A1, COL4A1, COL4A4, COL4A6, COL5A1, COL5A2, COL5A3, COL6A2, COQ2, COXFA4L2, CPS1, CPSF3, CRABP2, CRAT, CREB1, CRTAP, CRTC1, CRY1, CSNK1A1, CSNK1G1, CSNK2A1, CSPG4, CSRNP3, CTNNBL1, CTSA, CTSB, CTSD, CTSK, CTSS, CUL4A, CXCL12, CXCL2, CYB5R3, CYP11A1, CYP1B1, CYP20A1, CYP27A1, CYP2R1, CYP51A1, DAPK3, DBP, DCBLD1, DCK, DCN, DCPS, DCTD, DDB1, DDIT4, DDO, DDR2, DDX5, DHCR24, DHCR7, DHRS9, DIAPH3, DMPK, DNER, DNMT1, DOT1L, DPP4, DPYD, DPYSL2, DTNBP1, DTYMK, DUSP6, DUT, DYNC2H1, DYRK3, ECE1, EDNRB, EEF2, EGFL7, EGR2, EIF2AK2, EIF2AK4, EIF2S1, EIF4E, EIF4EBP1, EIF4G1, EIF5A, ELAVL1, ELK1, EML4, EMP1, EMP2, EMSY, ENG, ENOSF1, EPB41, EPHA4, EPHB6, EPHX1, EPOR, ERAP2, ERBB2, ERCC2, ERCC3, EREG, ERRFI1, ETS2, ETV1, EXOC4, EYA2, EZH1, EZH2, F2R, F2RL2, F3, FANCA, FANCL, FAP, FASN, FCGRT, FDXR, FGFRL1, FH, FKBP1A, FLCN, FLNA, FMO3, FN1, FNTB, FOSL1, FOXO1, FPGS, FSCN1, FTH1, FTO, FUS, FUT4, FZD1, FZD2, FZD7, G6PD, GADD45A, GALC, GALK1, GALNT18, GALNT2, GANAB, GAPDH, GAS6, GDF15, GEM, GFRA1, GGCX, GGH, GJA1, GLIPR1, GLRB, GM2A, GMPS, GNA11, GNAI1, GNE, GNRH1, GPD2, GPER1, GPI, GPNMB, GPX1, GRIA3, GRK2, GSK3B, GSR, GSTM4, GSTP1, GUSB, GYG1, HAS3, HDAC2, HDAC3, HDAC5, HERC2, HEXA, HEXB, HGF, HK1, HLA-B, HMGCR, HNMT, HNRNPC, HNRNPH2, HOXC10, HPRT1, HPSE, HRH1, HSP90AB1, HSP90B1, HSPA4, HSPA5, HSPA8, HSPA9, HSPB1, HSPD1, HUS1, IDH1, IDH2, IDS, IGF2BP2, IGF2R, IGFBP6, IGFBP7, IKBKB, IL11RA, IL17RC, IL1R1, IL1RN, IL33R, ILF3, IMPA1, INPPL1, INTU, IPO13, IPO8, IRAK1, IRF2, IRS2, ITGA2, ITGA4, ITGA5, ITGB1, ITGB2, ITGB3, ITGB8, ITPKC, JAG1, JUN, JUNB, KCNJ8, KCNN4, KCNS3, KDM5C, KHSRP, KIF11, KIF5B, KLC1, KLF4, KRT18, LAMA1, LAMA5, LAMB1, LAMB2, LAMB3, LAP3, LDHA, LEPR, LGALS8, LGMN, LIG1, LMNA, LOXL2, LPAR1, LRRC59, LTA4H, LTBR, LUM, M6PR, MAD1L1, MAOA, MAP2K2, MAP2K3, MAP3K1, MAP3K2, MAPK10, MAPK3, MAPK7, MAPK8, MAPKAPK3, MAPKAPK5, MARCKS, MAT2A, MCOLN1, MCOLN3, MDK, MDM4, ME3, MECOM, METTL21A, MFGE8, MGLL, MICU1, MKNK1, MKNK2, MLH1, MLLT3, MLST8, MMP1, MMP14, MMP2, MMP3, MOCOS, MOCS1, MPST, MSH3, MT-CO3, MT-CYB, MT-ND4, MT-ND4L, MT-ND5, MT-ND6, MT1E, MT1G, MT2A, MTAP, MTHFD1, MTRR, MVK, MYC, MYLK, NAE1, NAMPT, NCBP1, NCOR2, NCSTN, NDUFAF3, NDUFAF4, NDUFS5, NDUFS6, NEDD4L, NEU3, NFATC1, NFKBIA, NNMT, NOD1, NOS3, NPC1, NQO2, NR1D1, NR1H2, NR2F2, NR4A1, NR5A2, NRAS, NSD2, NT5C2, NT5C3A, NT5E, NTNG1, NUDT15, NUP107, OAT, OCLN, ODC1, OPLAH, ORMDL3, P2RY11, P2RY6, P4HA1, P4HB, P4HTM, PABPC1, PACSIN2, PAK4, PAPOLA, PARP1, PARP2, PARP3, PAX8, PCBD1, PCYT2, PDCD4, PDE4B, PDGFRA, PDK2, PDK3, PDPK1, PEBP1, PER1, PERP, PFKFB3, PGD, PGRMC1, PHB2, PIK3C2A, PIK3C3, PIK3R3, PIK3R4, PIKFYVE, PIM1, PIM3, PIN1, PKM, PKN1, PLA2G4A, PLA2G6, PLAT, PLAU, PLCD3, PLK1, PLK2, PLK3, PLOD1, PLTP, PML, POLA2, POLB, POLD1, POLD2, POLD3, POLD4, POLE, POLR3A, PON2, POR, PORCN, POSTN, PPA1, PPARD, PPARG, PPIB, PPID, PPP1CA, PPP1R13L, PPP2CA, PPP2R2A, PPP2R5D, PPP3CA, PPP3CC, PPP5C, PRCP, PRDM16, PRDX1, PRDX4, PRIM1, PRKAA1, PRKAB1, PRKAG1, PRKAG2, PRKCD, PRKD2, PRKDC, PRNP, PROS1, PRPS1, PRSS3, PSEN1, PSEN2, PSMA1, PSMB10, PSMB2, PSMB5, PSMC1, PSMC6, PSMD10, PSMD13, PSMD2, PSMD3, PSMD8, PSME3, PTBP1, PTGER2, PTGER4, PTGES, PTGES3, PTGFR, PTGS1, PTK2, PTK2B, PTMA, PTP4A1, PTPN22, PTPRS, PXN, PYGL, QPRT, RAB27A, RAF1, RALBP1, RAMP1, RARA, RASGRP3, RB1, RBL1, RCE1, RECQL, RELA, RFK, RGS12, RGS19, RHEB, RHOB, RNASEL, RNF130, RNPEPL1, RPL13, RPL35A, RPL41, RPL8, RPS11, RPS6KA2, RPS6KA4, RPS6KA5, RRM2, RRP1B, RUNX2, RXRA, S100A10, S100A2, S1PR1, S1PR3, SAMD3, SAP130, SCARB1, SCD, SCN1A, SCN1B, SDC1, SDC2, SDF4, SELPLG, SEMA3C, SENP7, SERPINA1, SERPINF1, SERPING1, SERPINH1, SETD7, SF3B1, SF3B2, SF3B3, SGCA, SGSH, SH2B1, SH2D5, SIK2, SLC12A4, SLC16A3, SLC16A7, SLC19A1, SLC1A1, SLC1A5, SLC25A20, SLC25A3, SLC25A4, SLC25A6, SLC28A3, SLC2A1, SLC2A3, SLC2A5, SLC30A9, SLC31A1, SLC39A14, SLC39A6, SLC39A8, SLC3A2, SLC7A5, SLC9A1, SLFN11, SLK, SMARCA4, SMPD1, SMS, SMTN, SNW1, SOCS6, SPARC, SPHK1, SPHK2, SPSB2, SQLE, SQSTM1, SRD5A3, SREBF1, SRPRB, SRSF2, SSU72, STAG2, STAT1, STAT2, STAT3, STEAP1, STK11, STK38L, STK4, SUMO2, SUPT16H, SZRD1, TANK, TAOK3, TBC1D1, TBL1XR1, TBX2, TBXA2R, TBXAS1, TCF19, TEAD1, TEK, TET2, TFPI, TFRC, TGFB1, TGFB2, TGFB3, TGFBR3, THBS1, TMEFF2, TMEM167A, TNC, TNFAIP3, TNFRSF10B, TNFRSF12A, TNFRSF1A, TNKS2, TOMM40, TOP1MT, TPBG, TPK1, TPP1, TRAF3IP2, TRIB3, TRIM5, TSC1, TSC2, TSPYL2, TTN, TUBB2A, TUBB2B, TUBB3, TUBB6, TUSC2, TXNIP, TXNRD2, TYMS, UBA1, UBASH3B, UBE2D1, UBE2I, UGGT2, USP1, USP14, USP24, USP5, VAMP2, VCAM1, VCAN, VCP, VDAC1, VDAC2, VEGFB, VIM, VKORC1, VPS35, VPS37A, VSIR, WNK1, WNT5B, WRN, XDH, XPA, XPNPEP1, XRCC3, XRCC5, YBX1, YEATS4, YES1, YWHAG, ZEB1, ZFP36L2, ZMPSTE24, ZNF385D, ZNF432
Column: Table10.csv--Unnamed_2

Paper: PMC11579924
